Paper: PMC10178357
Source: Rummagene, which extracts columns of genes from supplementary tables. Genes are given as human symbols even where the study used another organism, and not in the table's order.

Column: v1.xml-Table_3-Protein_name
Genes (16): ARHGAP4, B4GALT1, EXT1, EXT2, EXTL3, GCC1, GCC2, GOLGA2, GORASP1, GORASP2, LMAN1, MAN1A1, MAN2A1, MGAT1, ST6GAL1, TGOLN2
